Paper: PMC13503897
Gene lists read by software from the paper's tables and supplementary files (Rummagene). Names were converted to human gene symbols, whatever the organism studied; row order is not kept.

Column: 41598_2026_66888_MOESM1_ESM.docx-2-ID
Genes (10): C4A C5 C12orf57 PLAC8 C2 C6 C3 C7 C9 SUPT20H
